Paper: PMC9800634
Gene lists read by software from the paper's tables and supplementary files (Rummagene). Names were converted to human gene symbols, whatever the organism studied; row order is not kept.

Column: main.nxml--Protein
Caption: described previously, the frequency of identification and description of sample distribution is given in **Table 1**  Proteins involved in antioxidant transport in the lens, their putative function, detection in the lens cohort, and approximate age-related distributionsOAT3NaDC3MRP4MRP5GLYT1GLYT2ASCT2EAAT1EAAT24F2/SLC3A2XCT/SLC7A11GCLCGLUT1SVCT2
Genes (9): GCLC SLC1A2 SLC1A3 SLC23A2 SLC1A5 SLC2A1 ABCC4 SLC22A8 ABCC5

Column: mmc2.docx-0-Gene_Group
Caption: Supplemental Table 1
Genes (412): CP GNAI1 FLNA EIF3K WDR54 RPS9 HSP90AB1 GSTP1 CA14 SPTB LTA4H YWHAE STX4 TUBB4A PGK2 PRDX4 SLC24A2 RAB5B SUGT1 UFL1 CTNNA2 THY1 RARS1 HRAS IGFBP7 CACNA2D1 RP2 CAPNS1 EPB41 NCSTN BAIAP3 DNAJA2 CRTAC1 LAMTOR1 LMCD1 PSMB7 CD47 MYO1C MT-CO2 SLC1A4 CDH2 MAPK1 DYNC1LI1 MARS1 CST3 RDH14 XRCC6 RPL13A CDC50A PFKM TMEM33 CCT7 PI4K2A SLC25A4 CAV1 ARF5 IMPA1 UQCRQ NCAM1 CANX COPB1 ITGB5 CUL2 CYFIP1 PSMB4 BFSP2 ATP5F1B PCBP1 THOP1 ADSL PLCD3 AP2B1 CHMP2B IGF2R RAP2B SERPINF1 CADM3 SLC25A11 HSP90AA1 SDK2 COMT SPART NACA ALDH3B1 PALM EPB41L3 STIP1 RAB21 CNDP2 SEC24C KPNB1 ATP1B1 PPL LCTL WDR1 CAPN1 TNPO3 EPB41L2 EGFR GALNT11 PFN1 XRCC5 COPS2 VDAC2 NAP1L1 NAPA TMED2 ATP6V0A1 PRKAR2A ILF2 GPRC5B HTRA1 FAAH LAMP2 EML2 INSR RRAS TARS1 PMVK NAP1L4 SPTBN1 UBR4 CPNE1 WFS1 CAMK2D OCRL VDAC1 KIAA1217 TUBA4B F11R NAGK CA4 ECPAS GNAI2 CUL5 TBCB YWHAQ LANCL1 RAB1B PICALM PRDX1 RAB12 RNH1 PIP5K1C EPHX1 GNAS SVIP SLC4A2 SLC25A6 ACTR1A TENM4 ATP8A2 GAPDH CDC42 SUMO1 GNG5 MAP7 CERK NFASC PSMD5 SUSD2 SLC25A3 LSS ATP1B3 SLC3A2 LNPK RALA OXSR1 JAM3 GNAI3 CRYGC STRAP RAB1A BSG TECR HNRNPA3 CHID1 TMED7 CD9 DDX6 LSAMP DCTN3 SLC2A12 CEMIP2 PITPNB SLC20A2 TIPRL TFRC ATP5PB SLC5A3 PVR CLTC COPA H3-3A FAF2 AP2M1 TMEM117 SLC16A1 ABCC1 ACTN4 ALDOC MAGED2 NUDT4 SLC25A1 ARF6 ARHGAP17 FDPS MYH10 STAT1 DBN1 NDRG1 RPL4 PLXNB2 PALM2AKAP2 EIF4G1 SMCO3 PRX GLRX3 ENO1 HPD ANK2 AQP5 NRCAM PALS2 CKAP5 ARFGEF2 HDHD2 NAMPT RNASE4 RAB10 MGST3 PRKCA SKIC3 TBC1D17 ATP5MG ATP1A1 ARVCF RAB39B COPS6 FIS1 RAB2A KRAS EPHA2 TBCD LECT2 ADPRS CD59 NDUFB10 IPO5 JMJD7 CHMP6 CYP27A1 ETF1 PCBP2 EIF4A3 CNP FLOT1 CAND1 GSN PRNP DYNC1H1 DNAJB2 AP2A2 COMMD4 RAB14 CADM1 PURB ANXA5 MYO1B S100A4 RDX BASP1 CFL2 CEP89 CAMK2G RPL3 SPNS2 RNF17 PDLIM5 EEF2 PSMC3 RRAGA RAN GANAB DDAH1 RHOA FLII MSN SLC12A2 ACP2 CFL1 CTNNB1 MTCH1 TMEM114 BPNT1 DCTN1 RAB7A DNMBP PIP5KL1 NECTIN1 PSMD11 PSMA6 PTPRU PLAAT3 GPX4 PSMA7 NAXD GJA8 PLEC LGALS1 RAB6A WDR25 RAB18 MOB2 TCP1 HSP90B1 CXADR YKT6 MAPK3 VCP MVD ANXA2 TFG TUBB IFNGR1 LGALS3 SAMM50 APOLD1 KIF13B H4C1 EIF3A RPS10 CAPZB STX2 LHFPL2 CYC1 ANXA1 COL18A1 RAB39A STK39 USP9X DNAJC5 OSBP PPP2R1A HNRNPR SPTBN2 TMED10 WNK2 DPP3 MYH9 DCAKD MYH14 RALB HLCS CADM4 CTNNA1 AP3B1 CYFIP2 FASN JUP TNPO1 PPP4C YWHAB CUL4A TGM2 DCTN4 DYNC1I1 LIM2 ADAM9 RAB5A ARHGAP1 PLIN3 CNTLN USO1 PURA RHOT2 TMEM47 FLOT2 CXCL14 ELP1 ERBB3 TPT1 CDH13 COX4I1 RUFY3 RAB35 CD151 CLU LYZ ANKFY1 HSPA8 RPS3 CSE1L RPL10A EEF1G ATG7 TMEM205 ACTN1 CSPP1 BFSP1 ANK3 EIF2S2 CADM2 RAC1 UQCRC1 HSPB1 STXBP1 MAP1B TOLLIP ADGRL2 GET3 NPLOC4
